Paper: PMC3001746
Source: Rummagene, which extracts columns of genes from supplementary tables. Genes are given as human symbols even where the study used another organism, and not in the table's order.

Column: 1471-2105-11-572.nxml--Gene_name
Caption: 19 known imprinted regions and those outside of the imprinted regions, presented in Table **5**  List of 19 previously known imprinted genesBLCAPDIRAS3DLK1GNASGNASASGRB10H19INPP5FKCNQ1MEG3MESTNAP1L5NDNPLAGL1PEG3SGCESNRPNTP73ZIM2
Genes (16): BLCAP, DIRAS3, DLK1, GNAS, GRB10, INPP5F, KCNQ1, MEST, NAP1L5, NDN, PEG3, PLAGL1, SGCE, SNRPN, TP73, ZIM2
